Paper: PMC8054154
Source: Rummagene, which extracts columns of genes from supplementary tables. Genes are given as human symbols even where the study used another organism, and not in the table's order.

Column: mmc3.docx-1-Gene_symbol
Genes (15): AFF2 CCDC134 CNN2 EMILIN2 FKBP8 IFNGR2 IKBKB MBNL1 NPRL3 PICALM PTP4A2 RAB3D RBM6 SMAD4 SPG21
